Paper: PMC4169643 (part 3 of 3)
Source: Rummagene, which extracts columns of genes from supplementary tables. Genes are given as human symbols even where the study used another organism, and not in the table's order.

Column: 13059_2014_426_MOESM4_ESM.xlsx-Table_S14-Unnamed_1
Genes (382): ABCA2, ACADS, ACTMAP, ACY1, ADCK2, ADCY6, AGK, AIF1L, AKAP1, AKAP13, AKT2, ALYREF, AMN, ANKRD27, ARHGAP17, ARHGAP33, ARHGEF1, ARHGEF2, ARHGEF4, ARK2N, ARNT, ATG2A, ATG9A, ATP6V0C, B3GAT3, BABAM2, BAP1, BCAP29, BRAF, C11orf24, C14orf132, C19orf47, C6orf132, CACFD1, CACNA1B, CAPN12, CASZ1, CATSPERG, CBLN3, CCDC137, CCDC6, CCDC61, CCM2, CCNG2, CDC42BPB, CDC42BPG, CDS1, CEACAM19, CEP85L, CHCHD3, CHMP4C, CHSY3, CIART, CIC, CIT, CKAP4, CLCN2, CLPB, CNOT9, CNPPD1, CNPY3, CORO1B, CORT, CRADD, CSKMT, CYP2A7, CYP2F1, DCAF11, DCP1A, DDX54, DECR1, DENND1A, DEXI, DGCR6, DLX3, DLX4, DMWD, DNAH1, DNAH5, DNAJA3, DNAJC25, DNAJC4, DNPEP, DPF1, DPF2, DRAP1, DUSP7, E4F1, EARS2, ECI1, ECPAS, EEF1AKMT1, EEFSEC, EFNA1, EIF1AD, EMC9, EML2, EML3, EOLA1, EOLA2, ERCC1, EXOC7, EXOSC5, FAM120AOS, FAU, FBL, FBP1, FBRSL1, FBXO17, FBXO21, FBXO46, FKBP15, FKBP2, FLAD1, FLRT1, FNDC3B, FRYL, GARRE1, GBA2, GEMIN7, GLYCTK, GNG10, GNG3, GNL3, GON4L, GRIK5, GRM2, GSPT1, HCN3, HEATR6, HECW2, HINT2, HIPK4, HMOX2, HNRNPD, HNRNPDL, HRNR, IGF1, IGFBPL1, IL17D, IL17RB, ILF2, IMPA1, INCENP, ITIH4, IVNS1ABP, JMJD1C, JPT1, KCNH6, KCNK4, KCTD2, KCTD5, KHDC4, KIAA0930, KIAA1958, KIF16B, KIF1B, KIF7, KLHL25, KMT5B, LDOC1, LEAP2, LGALS8, LIMD2, LIN37, LIPE, LLGL2, LPP, LRRC37A3, LRRC45, MAP3K10, MARCHF11, MARCHF9, MARK2, MARK3, MATCAP2, MED22, MED27, MEN1, MESP2, MINDY1, MRPL38, MRPL50, MRPS11, MSI1, MSTO1, MTA2, MTMR4, MTURN, MTX1, MYO1G, MYRF, NAA40, NAA60, NAT9, NCOA2, NDUFA8, NDUFAF8, NDUFB10, NDUFB2, NINJ1, NISCH, NOC4L, NOL11, NOP9, NPBWR1, NRXN2, NSDHL, NSMAF, NTMT1, NUDT19, NUMBL, NUP205, NUP85, ORC5, OSBPL7, OTUB1, P2RX4, P4HB, PAF1, PAFAH1B3, PAM16, PAWR, PCDHA10, PGP, PGS1, PHF2, PI4KB, PNPLA8, PNPO, POGZ, POLA2, POLG, POLH, POLR1G, POLR3A, POLR3E, POTEJ, PPM1E, PPP1R13B, PPP1R14B, PRKCD, PRLR, PROSER3, PRPF3, PRPF4, PTPN18, PVR, PYCR1, QRICH2, RAB39B, RAB40B, RABGGTA, RAD23B, RAD54L2, RAPGEF6, RCOR2, RECQL5, RETREG2, REXO4, RFC5, RITA1, RNASEH2C, RNF157, RNF25, RNF31, ROM1, RPL29, RPL35, RPL7A, RPRD2, RPS2, RSPH6A, RTL8B, RUVBL1, RXFP4, SAP30BP, SEC61A1, SELENBP1, SEMA6C, SETDB1, SF3B2, SFMBT1, SHB, SIRT7, SKAP2, SLAIN2, SLC25A3, SLC25A45, SLC38A10, SLC52A2, SLC7A9, SMG9, SMPD4, SND1, SNRPA, SPRING1, SRSF9, STIMATE, SUPT5H, SURF6, SYBU, SYMPK, TAF5L, TAF8, TBCD, TCF7, TEC, TESK1, TFEB, THEM4, TIMM50, TM9SF1, TMCC1, TMEM151A, TMEM186, TMEM201, TMEM91, TMEM94, TRAF3, TRAF7, TRIB1, TRIM32, TRIM65, TRMT61A, TSEN54, TSFM, TSHZ3, TTYH2, TUT1, UBALD1, UBAP2L, UBE2Q1, UBE2QL1, UBN1, UBQLN1, UCK1, UHRF2, ULK1, UNC45A, UNK, UQCC5, VAV2, VPS72, VRK2, WDR5, WDR74, WNK2, XRCC3, YY1AP1, ZACN, ZBTB5, ZFP82, ZMAT3, ZNF155, ZNF174, ZNF221, ZNF223, ZNF224, ZNF226, ZNF227, ZNF229, ZNF233, ZNF235, ZNF263, ZNF283, ZNF284, ZNF285, ZNF296, ZNF382, ZNF385A, ZNF45, ZNF507, ZNF526, ZNF527, ZNF540, ZNF552, ZNF598, ZNF607, ZNF74, ZNF780B, ZNF829

Column: 13059_2014_426_MOESM4_ESM.xlsx-Table_S15-Unnamed_6; 13059_2014_426_MOESM4_ESM.xlsx-Table_S15-Unnamed_9
Genes (42): ATP12A, BIRC5, CD163, CELF4, CEP44, CPEB3, DIRAS2, DNAJC2, DOCK7, ENPP6, ESPL1, FAM117B, GMPR, GP2, HLA-DRB1, HUNK, IGDCC4, KLC3, LAMC2, LMOD3, MALT1, NPL, OSGIN1, POLR1H, PTER, PTPRC, RETREG1, SELENOH, SFTPA2, SIGLEC1, SIGLEC8, SKA3, SLC15A1, SLC4A4, SLC5A8, SLC7A2, TDRKH, TMEM45B, TMPRSS4, TSEN15, URM1, WDR17

Column: 13059_2014_426_MOESM4_ESM.xlsx-Table_S16-Unnamed_6
Genes (73): ACTR6, ACYP2, ADRA1B, BCS1L, C1orf52, CABP1, CCN3, CD33, CD99, CENPH, CERS3, CH25H, CIMAP1A, CNKSR3, COL9A1, COPS9, COQ3, CRPPA, CST1, CYP2W1, CYP4F2, CYTL1, DAPP1, DYNC1I1, ETFA, FBLL1, FEZF2, FKBP1B, FUCA1, GAS2L1, GOLIM4, GPR176, HLA-DRB1, HOPX, HTATIP2, IL32, INHA, INPP5K, KLK12, LAMC2, LDHC, LDHD, MDM2, MSR1, NEFM, NME1, NPL, NTPCR, PEX39, PIK3CD, PLPPR1, POLR2E, POU5F1, PSRC1, PTX4, RTL8C, SCNN1B, SIRAL2, SLC25A18, SLC2A5, SYN1, TACR2, TARBP2, TDRKH, TMEM100, TMIGD3, TRIM63, TSPAN15, URM1, VWA5B1, WFIKKN1, ZFP57, ZNF410

Column: 13059_2014_426_MOESM4_ESM.xlsx-Table_S16-Unnamed_7
Genes (72): ACTR6, ACYP2, ADORA3, ADRA1B, BCS1L, C1orf52, CABP1, CD33, CD99, CENPH, CERS3, CH25H, CIMAP1A, CNKSR3, COL9A1, COPS9, COQ3, CRPPA, CST1, CYP2W1, CYP4F2, CYTL1, DAPP1, DYNC1I1, ETFA, FBLL1, FEZF2, FKBP1B, FUCA1, GAS2L1, GOLIM4, GPR176, HFE, HLA-DRB1, HOPX, HTATIP2, IL32, INHA, INPP5K, KLK12, LAMC2, LDHC, LDHD, MDM2, MSR1, NEFM, NME1, NPL, NTPCR, PEX39, PIK3CD, POLR2E, POU5F1, PSRC1, PTX4, RTL8C, SCNN1B, SIRAL2, SLC25A18, SLC2A5, SYN1, TACR2, TARBP2, TDRKH, TMEM100, TRIM63, TSPAN15, URM1, VWA5B1, WFIKKN1, ZFP57, ZNF410

Column: 13059_2014_426_MOESM4_ESM.xlsx-Table_S17-Unnamed_5
Genes (36): ADGRA3, AFAP1L2, AMACR, BAIAP2L2, BTN3A2, CALHM6, CEP57, CFAP298, COA6, CRACR2B, DGLUCY, DIDO1, ERMARD, GCSAML, GPANK1, GSTM4, HLA-DQB1, IRAG1, LMNA, MED16, MSH3, MT1G, NDUFV1, NDUFV3, NUP50, PILRB, PLA2G2A, PPP4R3A, SELPLG, SPATA20, TACC1, TNK1, UBE2I, XRCC4, ZNF443, ZNF83

Column: 13059_2014_426_MOESM4_ESM.xlsx-Table_S18-Unnamed_5
Genes (10): ACAD11, ACSM1, ADGRA3, AEBP1, CHMP4C, GTF2H4, IFIH1, SELENOM, SEMA3B, SH3TC1

Column: 13059_2014_426_MOESM1_ESM.xlsx-Table_S8-Unnamed_1
Genes (415): ABL1, ACAT2, ACTA1, ACTC1, ADCY4, ADCY5, ADCY7, ADRA1A, ADRA1B, ADRA1D, ADRB3, AKT1, ALDOA, ALDOC, ANAPC10, ANAPC11, ANAPC4, ANAPC5, ANAPC7, ATF2, ATM, ATP5F1B, ATP5F1C, ATP5MC1, ATP5MC2, ATPAF1, ATRIP, BACE2, BARD1, BLM, BMP2, BMP5, BRCA1, BRCA2, BRIP1, C3AR1, C5AR1, CAMK2A, CAMK4, CASP3, CASP8, CASQ1, CCL19, CCL2, CCL20, CCL24, CCL3, CCL4, CCL8, CCNB1, CCNB2, CCR4, CD19, CD28, CD79A, CD79B, CDC16, CDC20, CDC23, CDC25A, CDC25B, CDC25C, CDC26, CDC27, CDC7, CDK1, CDK2, CDKN2A, CHEK1, CHEK2, CHRM2, CHRNA1, CHRND, CHRNG, CKS1B, CLDN10, CLEC7A, CLSPN, CNR1, COX11, COX4I1, COX5A, COX6A1, COX6A2, COX6C, COX7A2, COX7A2L, COX7C, COX8A, COXFA4L2, CSF3, CSF3R, CXCL1, CXCL10, CXCL11, CXCL13, CXCL14, CXCL17, CXCL3, CXCL5, CXCL6, CXCL8, CXCL9, CXCR2, CXCR4, CYCS, DDIT4, DHCR7, DIRAS3, DRD1, DRD2, DRD4, E2F1, E2F2, E2F3, E2F5, EIF1, EIF1AX, EIF2B3, EIF2S2, EIF3E, EIF3H, EIF3I, EIF3M, EIF4A1, EIF4A2, EIF4A3, EIF4B, EIF4G1, EIF5, ENO1, ESPL1, FAAP100, FAAP24, FANCA, FANCB, FANCC, FANCD2, FANCM, FBP1, FBXO5, FDFT1, FDPS, FGF2, FGFR4, FPR1, FPR2, FZR1, GABBR1, GADD45G, GAPDH, GLRX2, GNAO1, GNB1L, GPI, GPR17, GPX4, GRIA2, GRM3, GSR, H2AX, HIF1A, HLA-DMB, HLA-DQB1, HLA-DRB1, HLTF, HMGCS1, HMGCS2, HRAS, HSP90AA1, HTR2B, HTR7, ICAM1, IDI1, IL10, IL1B, IL1R2, IL33R, IL6, IL7, ITGA4, KIF11, KIF23, LEF1, LTB4R, MAP2K1, MAPK11, MAPK12, MAPK8, MAPK9, MDC1, MDM2, MDM4, MLH1, MLST8, MMP11, MMP12, MMP13, MMP9, MSH2, MSMO1, MT-CO3, MVD, MVK, MYH2, MYH3, MYH7, MYH7B, MYL1, MYL2, MYL3, MYL6B, NAPEPLD, NDUFA11, NDUFA5, NDUFA6, NDUFA7, NDUFA8, NDUFA9, NDUFAF1, NDUFB1, NDUFB10, NDUFB11, NDUFB2, NDUFB3, NDUFB4, NDUFB5, NDUFB6, NDUFB8, NDUFS4, NDUFV2, NLRC4, NLRP3, NOG, NPR3, NTRK2, OAS2, OPRK1, P2RY14, PABPC1, PCNA, PDE1A, PDE1B, PDE3A, PDE4C, PDE5A, PDE6G, PDE9A, PDGFRB, PGAM1, PGK1, PIK3C2B, PIK3C2G, PIK3CD, PIK3CG, PIK3R2, PIK3R5, PKM, PKMYT1, PLCG2, PLD6, PLK1, PLK4, POU2F1, PPP1CB, PPP1CC, PPP2CA, PPP2CB, PPP2R3B, PPP2R5A, PPP2R5B, PPP2R5E, PRC1, PRDX5, PRKAB1, PRKAG1, PRKCB, PRKCI, PTH1R, PTPRC, PTTG1, RAD1, RAD21, RAD50, RAD51, RAD9A, RAG1, RAPGEF3, RCAN1, RELB, RFC1, RFC2, RFC3, RFC4, RFC5, RGS7, RHEB, RHOQ, RHOT1, RHOT2, RHOU, RPA1, RPL10, RPL12, RPL13, RPL13A, RPL15, RPL18, RPL21, RPL22, RPL23A, RPL26, RPL27, RPL27A, RPL30, RPL31, RPL32, RPL34, RPL35, RPL35A, RPL36AL, RPL37, RPL37A, RPL38, RPL41, RPL5, RPL7, RPL7A, RPL8, RPL9, RPLP0, RPLP1, RPLP2, RPS12, RPS13, RPS15, RPS15A, RPS16, RPS18, RPS19, RPS2, RPS20, RPS21, RPS26, RPS27, RPS27A, RPS27L, RPS28, RPS29, RPS3, RPS3A, RPS4Y2, RPS5, RPS6, RPS6KA1, RPS6KA5, RPS7, RPS8, RPS9, RPSA, RRAS2, RYR1, RYR2, S100A8, S100A9, S1PR4, SC5D, SDHD, SELL, SHC1, SKP2, SLK, SMARCA2, SMARCA4, SMC1B, SMC2, SMC3, SNCA, SOD2, SPP1, SURF1, TBXA2R, TDP1, TLK2, TLR1, TLR10, TLR2, TLR6, TLR7, TLR8, TNFRSF13C, TNNC1, TNNC2, TNNI1, TNNI2, TNNT1, TNNT3, TOP2A, TP53BP1, TPI1, TRDN, UBA52, UIMC1, ULK1, UQCR11, UQCRB, UQCRH, UQCRQ, VIPR2, WNT11, WNT16, WNT9A, YWHAB, YWHAG, YWHAZ

Column: 13059_2014_426_MOESM1_ESM.xlsx-Table_S9-Unnamed_1
Genes (206): ABL1, ACSL3, ACTG1, ADARB1, ANXA4, ARHGAP27, ARHGEF17, ARHGEF26, ASH1L, ASXL2, ATG16L1, ATXN1, AUTS2, BCL2L11, BLTP1, BMPR1B, BPTF, BRD10, C2CD3, CACNA1C, CADM2, CAPN7, CARS2, CCDC112, CCDC50, CCDC92, CCND3, CCNT1, CCNT2, CCS, CHN1, CNTNAP2, CPNE4, CREB1, DCAF1, DCP2, DENND1A, DHODH, DLG1, DLG5, DNAJB6, DOCK1, DOP1B, DTNB, DTWD2, EHMT1, EIF4E3, EIF4G2, EIF4G3, ENTPD5, ENTPD7, EP300, ERCC6, ERG, EZR, FAM13C, FARS2, FH, FLT4, FN1, FOXA1, FUBP1, FXR2, FZD6, GABARAP, GABRD, GATAD2B, GMPR, GNL2, GOLGB1, GPR107, GRIN2B, HDAC5, HECTD4, HMBOX1, HMGN1, HOOK3, INHBB, INPP4A, IP6K1, ITFG1, ITPR2, ITSN2, JADE1, KANSL1, KCNG3, KIAA2013, KIFBP, KMT2C, LACC1, LAMC1, LARP4B, LCOR, LIMA1, LIMCH1, LIMS1, LRPPRC, MAP3K5, MAP4K3, MAP7, MARCHF2, MARVELD3, MATR3, MCC, MCF2L2, METAP2, METTL13, MICALL1, MINPP1, MPND, MRE11, MYO5A, N4BP1, NARS2, NCKAP1, NDRG1, NEK11, NFATC3, NICN1, NOTCH2, NPLOC4, NSMCE2, NTRK3, NUP153, OSER1, P4HA1, PAM, PARD3, PCBP2, PDE4D, PDLIM5, PDS5A, PDZRN3, PIK3R1, PIP4P2, PKP4, PLA1A, PLCH1, PLEKHM3, PLPP1, PPIL4, PPP1R13B, PRIM2, PRKDC, PSEN1, PSMG4, PTEN, PTPRM, RALGPS1, RCOR3, RFWD3, RIOX2, RLN1, RPL28, RPS15A, RRP7A, SEC63, SEMA4B, SETD1B, SETX, SHANK2, SIM2, SLC22A5, SLC35D2, SLC36A1, SLC45A3, SLIT1, SLX9, SMAD4, SMOC2, SOBP, SORT1, SPCS1, SPRYD7, STK39, TANC1, TCF12, TEF, TENM1, TJP2, TMEM184A, TMEM50B, TMEM87A, TMPRSS2, TMTC4, TNS2, TOX2, TOX3, TP53, TRAP1, TRIM25, TSC22D1, TSHZ1, UBE2E1, UBE4B, UBR2, USP20, USP28, USP32, WDTC1, XK, ZFAT, ZMYND8, ZNF292, ZNF618, ZNF638

Column: 13059_2014_426_MOESM1_ESM.xlsx-Table_S9-Unnamed_2
Genes (168): ACAD11, ACVR1, ACVR1C, ADAT1, AKAP7, ALK, ALOXE3, ANAPC2, ANKRD12, ANTXR2, ANXA4, APOBR, AQP9, ARHGEF17, ATAD1, ATE1, ATRAID, BCL2L11, BMP6, BRWD1, BTRC, CASR, CCDC148, CCDC50, CCDC59, CCND3, CCNYL1, CDC25C, CDC42BPB, CHRM3, CLASP1, CNDP1, CNTNAP2, COL4A5, COX7A2L, CPS1, CRACR2B, CRLS1, CTNNA1, CUBN, CWC22, CYC1, DMGDH, DMXL1, DNM3, DSCAM, DTNB, EIF4G2, EIF4G3, ELOVL7, ENOX2, ERG, ETV1, EXOC6B, FGD5, FGF10, FGF11, FLT4, FNDC1, FOXP1, GABARAP, GALK1, GALNT14, GCFC2, GJB1, GPATCH8, GRIA1, GRIN2B, GRIN3A, GSE1, HBS1L, HECTD4, HEXIM1, HMBOX1, HMGN1, HSF5, IFT52, IL7, INPP5D, INTS9, IQCK, IQSEC1, ITGB6, ITSN2, KCNG3, KIZ, KLB, L3MBTL1, LARP4B, LCLAT1, LPP, MAGI1, MARCHF10, METTL2A, MICAL2, MLLT1, MUSK, MYC, NDUFAB1, NTNG2, OAZ1, P4HA1, PARVB, PAX3, PCBP3, PDLIM5, PHACTR1, PHKB, PIK3C2B, PIK3C2G, PLGRKT, PLPP1, POC1A, PPIL4, PRRC2A, PSD3, PTPRN2, RAB7A, RAB8A, RARB, RB1, RRP7A, RYBP, SCAF4, SDC2, SEC63, SESN2, SH3KBP1, SHBG, SIRT7, SLC12A8, SLC7A1, SLC9A7, SLF2, SLX9, SMAD2, SMAD9, SPRYD7, SPTLC1, SSR2, SUPT20H, TARBP1, TASL, TCF12, TFCP2, TMEM156, TMEM67, TMEM87A, TMPRSS2, TNRC18, TP53, TRAF3IP3, TSHB, TTC6, UBAC1, UBE3A, UBE4B, UBR1, UHRF2, UNC13C, UNC5D, VPS35, VPS39, ZFAT, ZFHX3, ZMYND19, ZNF704, ZSWIM6

Column: 13059_2014_426_MOESM1_ESM.xlsx-Table_S10-Unnamed_2
Genes (92): ADCY6, AKAP7, ANTXR2, AQP9, ARHGAP27, ARL17B, ASXL2, ATXN1, AUTS2, BCL2L11, BPIFA2, BRWD1, C17orf100, CCDC50, CCDC92, CCND3, CCNT1, CITED2, CLASP1, CPTP, CRLS1, DCAF1, DCP2, DLG1, DNMBP, DOCK1, DOP1B, DSCAM, DTNB, EIF4E3, EIF4G3, ERG, ETV1, FLT4, FOXA1, FOXP1, FXR2, GABARAP, GALNT14, GNL2, GRIN2B, HACD1, HECTD4, HEMK2, HESX1, HMBOX1, HMGN1, INHBB, IQCK, ITSN2, KANSL1, L3MBTL1, LARP4B, LIMA1, LIMS1, MAPT, MATR3, MX1, NARS2, NDRG1, NELL2, NRG1, OSER1, P4HA1, PDE4D, PLPP1, PMEL, PPIL4, PSD3, RARB, RBBP7, RRP7A, SEC63, SERGEF, SLC45A3, SLC9A7, SLX9, SORT1, SPRYD7, SUPT20H, TCF12, TMEM184A, TMPRSS2, TNRC18, TP53, UBE2E1, UBE4B, UBR2, UTP18, VPS39, XK, ZFAT

Column: 13059_2014_426_MOESM1_ESM.xlsx-Table_S10-Unnamed_3
Genes (83): ADCY6, AKAP7, ALK, ANTXR2, ANXA4, AQP9, ARL17B, ATXN1, BCL2L11, BRWD1, BTRC, CCDC50, CCND3, CCNT1, CITED2, CLASP1, CRLS1, DCP2, DNMBP, DOCK1, DOP1B, DSCAM, DTNB, EIF4G3, ERG, ETV1, FGF11, FLT4, FOXA1, FOXP1, GABARAP, GNL2, GRIN2B, HECTD4, HEMK2, HERC6, HMBOX1, HMGN1, HSF5, INHBB, INPP5D, IQCK, ITSN2, KANSL1, L3MBTL1, LARP4B, LIMS1, MAPT, MATR3, MX1, NRG1, OSER1, P4HA1, PDE4D, PLPP1, PPIL4, PSD3, RARB, RRP7A, SEC63, SESN2, SHBG, SLC45A3, SLC9A7, SLX9, SPRYD7, SUPT20H, TCF12, TMEM184A, TMPRSS2, TNRC18, TP53, UBE2E1, UBE4B, UBR1, UBR2, UTP18, UTRN, VPS39, XK, ZFAT, ZG16B, ZMAT3

Column: 13059_2014_426_MOESM1_ESM.xlsx-Table_S11-Unnamed_5
Genes (140): ADAMTS5, AMY2B, ANKRD30A, ANKRD36C, ATP5MG, BID, BUD13, C2CD3, CACNA1A, CACNA1C, CADM2, CAT, CCND3, CDK14, CEP128, CFAP221, CLNS1A, CNBD1, CNTNAP2, COL22A1, CRADD, DAND5, DCUN1D4, DGKB, DNAJC1, DNHD1, DPP6, DSC1, DTWD2, ELN, EMP1, EP300, ERBB4, EXD1, FAM114A1, FBXL7, FGD5, FHIT, FN1, GALNTL5, GAS2, GOLT1A, GRID1, HDGFL3, HOXA3, HPCAL1, ICOS, IFT52, IL23R, IL7R, INPP4B, ISM1, ITSN2, JAZF1, KANK1, KANSL1, KCNMA1, KCNQ5, KIAA1614, KMT2C, KMT5B, LRMDA, LUZP2, LYST, MACF1, MALRD1, MAP2K1, MAP2K3, MAP3K14, MAPT, MEF2D, MEGF10, METTL21A, METTL2A, MGLL, MSI2, MYO3A, MYO5A, NEGR1, NKX6-1, NOMO1, NOS1, NPLOC4, NRG3, NRL, NSMCE2, OPHN1, OR10A7, OVOL1, PARD3B, PARM1, PARP1, PBLD, PDE4D, PDE8A, PDIA6, PEMT, PF4, PHF20L1, PKP2, PLEKHA5, PPID, PUDP, RAP1B, RBFOX1, REC8, RYR2, SEMA4D, SERPINA1, SHANK1, SLC14A2, SLC25A26, SLC28A1, SLC2A2, SLC44A5, SLC4A10, SNX8, SORBS1, SPOCD1, ST6GALNAC1, SYT12, TAFA3, TBC1D22A, TDRD7, TLL2, TNFRSF11A, TNIK, UBE3B, UNC13B, UNC5D, USH2A, USP32, UTRN, WDR97, ZNF366, ZNF516, ZNF710, ZNF729, ZPLD1, ZSWIM9

Column: 13059_2014_426_MOESM1_ESM.xlsx-Table_S11-Unnamed_6
Genes (140): ADAMTS5, AKR1C8, AMY2B, ANKRD30A, ANKRD36C, ATP5MG, BID, BUD13, C2CD3, CACNA1A, CACNA1C, CADM2, CAT, CCL4, CCND3, CDK14, CEP128, CLNS1A, CNBD1, CNTNAP2, COL22A1, CRADD, DAND5, DCUN1D4, DGKB, DNAJC1, DNHD1, DPP6, DSC1, DTWD2, ELN, EMP1, EP300, ERBB4, EXD1, FAM114A1, FBXL7, FGD5, FHIT, FN1, GALNTL5, GAS2, GOLT1A, GRID1, HOXA3, HPCAL1, ICOS, IFT52, IL23R, IL7R, INPP4B, ISM1, ITSN2, JAZF1, KANK1, KANSL1, KCNMA1, KCNQ5, KIAA1614, KMT2C, KMT5B, LRMDA, LUZP2, LYST, MACF1, MALRD1, MAP2K1, MAP2K3, MAP3K14, MAPT, MEF2D, MEGF10, METTL21A, METTL2A, MGLL, MSI2, MYO3A, MYO5A, NEGR1, NKX6-1, NOMO1, NOS1, NPLOC4, NRG3, NRL, NSMCE2, OPHN1, OR10A7, OVOL1, PARD3B, PARM1, PARP1, PBLD, PDE4D, PDE8A, PDIA6, PEMT, PF4, PHF20L1, PKP2, PLEKHA5, PPID, PUDP, RAP1B, RBFOX1, REC8, RYR2, SEMA4D, SERPINA1, SHANK1, SLC14A2, SLC25A26, SLC28A1, SLC2A2, SLC44A5, SLC4A10, SNX8, SORBS1, SPOCD1, ST6GALNAC1, SYT12, TAFA3, TBC1D22A, TDRD7, TLL2, TNFRSF11A, TNIK, UBE3B, UNC13B, UNC5D, USH2A, USP32, UTRN, WDR97, ZNF366, ZNF516, ZNF710, ZNF729, ZPLD1, ZSWIM9

Column: 13059_2014_426_MOESM1_ESM.xlsx-Table_S11-Unnamed_15
Genes (135): ADGRL3, ADGRL4, ANGPT1, ANKRD36B, APIP, ARFGEF3, ARHGAP44, ARHGEF28, ARK2C, ARL17A, ARL17B, ARMH3, ART3, ASH1L, ATP5MG, ATP6V1C2, AVPI1, BBS9, BCAS1, BICD2, BMPR1B, BPTF, CAMKK2, CAPN7, CBL, CD1E, CFAP221, CHRM3, CMKLR2, COL22A1, CORO2B, CPM, CYP4F2, CYP4F3, DMXL1, DNAH17, DNAJC5B, DUOX2, DYDC2, EDIL3, EIF3H, EML5, FADD, FCHSD2, FSTL5, FUT9, GALNT2, GARRE1, GRID1, GRM6, GYPA, HDAC9, HSPA14, HTR7, INPP4A, INVS, KCNH7, KCNMA1, KIAA1217, KIFBP, KLK12, KMT2C, LCK, LIMCH1, LONP2, LRIG1, LRRC37A3, LUZP2, MARCHF10, MGLL, MMD, MRPL1, MTFR1, NDE1, NEBL, NEO1, NLGN1, NRG3, NRP2, NTRK3, OR6A2, OR6C75, PAPLN, PARVB, PDE1C, PDE8A, PDXDC1, PEAK1, PEX26, PHF2, PLD1, PON2, POR, PRMT1, PRUNE2, PTPRG, PTPRN, PTPRR, RAD23B, RGS7, RYR2, SCMH1, SEMA3C, SERPINB4, SHANK2, SIM2, SIRT7, SNX13, SORBS1, SPARCL1, SPATA18, SPOCK3, ST3GAL1, STARD8, SV2B, TEAD4, TENM4, TESPA1, TOX2, TRPV4, TSPAN2, TSPAN8, UBE3C, UNC13B, UNC13C, USP22, VPS8, WDFY3, WDR70, WDR97, YPEL2, ZFP64, ZNF516, ZNF569, ZSWIM6

Column: 13059_2014_426_MOESM1_ESM.xlsx-Table_S11-Unnamed_16
Genes (134): ADGRL3, ADGRL4, ANGPT1, ANKRD36B, APIP, ARFGEF3, ARHGAP44, ARK2C, ARL17A, ARL17B, ARMH3, ART3, ASH1L, ATP5MG, ATP6V1C2, AVPI1, BBS9, BCAS1, BICD2, BMPR1B, BPTF, CAMKK2, CAPN7, CBL, CCL3L3, CD1E, CHRM3, CMKLR2, COL22A1, CORO2B, CPM, CYP4F2, CYP4F3, DMXL1, DNAH17, DNAJC5B, DUOX2, DYDC2, EDIL3, EIF3H, EML5, FADD, FCHSD2, FSTL5, FUT9, GALNT2, GARRE1, GRID1, GRM6, GYPA, HDAC9, HSPA14, HTR7, INPP4A, INVS, KCNH7, KCNMA1, KIAA1217, KIFBP, KLK12, KMT2C, LCK, LIMCH1, LONP2, LRIG1, LRRC37A3, LUZP2, MGLL, MMD, MRPL1, MTFR1, NDE1, NEBL, NEO1, NLGN1, NRG3, NRP2, NTRK3, OR6A2, OR6C75, PAPLN, PARVB, PDE1C, PDE8A, PDXDC1, PEAK1, PEX26, PHF2, PLD1, PON2, POR, PRMT1, PRUNE2, PTPRG, PTPRN, PTPRR, RAD23B, RGS7, RYR2, SCMH1, SEMA3C, SERPINB4, SHANK2, SIM2, SIRT7, SNX13, SORBS1, SPARCL1, SPATA18, SPOCK3, ST3GAL1, STARD8, SV2B, TBC1D3C, TEAD4, TENM4, TESPA1, TOX2, TRPV4, TSPAN2, TSPAN8, UBE3C, UNC13B, UNC13C, USP22, VPS8, WDFY3, WDR70, WDR97, YPEL2, ZFP64, ZNF516, ZNF569, ZSWIM6

Column: 13059_2014_426_MOESM1_ESM.xlsx-Table_S12-Unnamed_5
Genes (38): AFDN, APC, ASPSCR1, ASXL1, ATIC, ATM, BCL11A, BRCA1, BRCA2, BUB1B, CBLB, CHEK2, CIITA, CSF1R, DDX10, ERCC2, FANCD2, FBXW7, FOXA1, GATA3, LRIG3, MLH1, MSH6, MUC1, NCOR1, NR4A3, NTRK1, PCM1, PLAG1, PRCC, PRDM1, RNF43, RUNX1, SH2B3, TFRC, TP53, TPR, ZNF521
